Gene lists read by software from the paper's tables and supplementary files (Rummagene). Names were converted to human gene symbols, whatever the organism studied; row order is not kept.

Genes (5): ACOX1 FAS GAPDH SCD SREBF1
Column: pharmaceutics-14-01192.nxml--Gene_Name
Caption: Transcriptase, as described previously [53]. The sequences of the qPCR primers are provided in **Table A1**  List of primers used in the quantitative qPCR experimentACOX1CPT1αPPARαSREBP1SCD1ACCFASGAPDH

Paper: PMC9231161
